Gene lists read by software from the paper's tables and supplementary files (Rummagene). Names were converted to human gene symbols, whatever the organism studied; row order is not kept.

Genes (65): ADM, ANGPTL4, ANKRD37, BAIAP2L2, BTG1, CA12, CA2, CA9, CATSPER2, CCL20, CD68, COL8A1, CSRNP1, CXCL16, CXCL8, CYFIP2, DMBT1, DNER, DUSP4, DUSP5, DUSP6, EGR1, EID3, FAM167A, GCNT3, H1-2, H2AC18, H2AC20, IER3, IGFBP1, IL6, ISG20, JUN, KLF2, KLF4, LDLR, LOX, MAFB, MT2A, NAMPT, NDRG1, NKD2, NOTCH3, NT5E, OLFM1, P4HA1, PHLDA2, PI3, PID1, PPP1R15A, PTGS2, QSOX1, RASD1, SERPINB3, SLC35F3, SNAP25, SOD2, SPHK1, SULF2, TM4SF5, TMEM45A, TNFAIP6, TRIM15, TSPAN3, USH1C
Column: bjc2013271x1.doc-1-Symbol
Caption: Click here for additional data file

Genes (22): ADA, BRINP3, CD24, ETNPPL, GNG11, HACD2, HIF1A, KLHL5, LITAF, LXN, MB, MCU, MX1, MYH10, MYOF, OTULINL, PRSS23, PSMB9, RARRES1, SEPTIN3, SLC22A5, SLC27A2
Column: bjc2013271x1.doc-2-Symbol
Caption: Click here for additional data file

Paper: PMC3694250
